Paper: PMC13604353
Gene lists read by software from the paper's tables and supplementary files (Rummagene). Names were converted to human gene symbols, whatever the organism studied; row order is not kept.

Column: v1.xml-Table_1-Gene
Genes (10): GAPDH, BAX, CASP9, MKI67, TP53, PCNA, CDKN1A, CASP3, BCL2, ACTB
